Gene lists read by software from the paper's tables and supplementary files (Rummagene). Names were converted to human gene symbols, whatever the organism studied; row order is not kept.

Genes (5): CD28 CD27 TNFRSF4 TLR2 ICOS
Column: 40164_2020_Article_190.nxml--Co-stimulatory_molecules
Caption: using combination of CD3ζ and an additional co‑stimulatory signaling domain such as CD28 or 4-**1**  Characteristics of different co-stimulatory molecules incorporated in CAR T cellsCD28CD28-YMFMDelta-CD284-1BBCD27ICOSOX40TLR2MYD88/CD40

Paper: PMC7709221
